Source: Rummagene, which extracts columns of genes from supplementary tables. Genes are given as human symbols even where the study used another organism, and not in the table's order.

Genes (196): A1BG, A2M, ADIPOQ, AFM, AGT, AHSG, ALB, ALDOB, AMBP, ANG, APCS, APMAP, APOA1, APOA2, APOA4, APOB, APOC1, APOC2, APOC3, APOC4, APOD, APOE, APOF, APOH, APOL1, APOM, ATRN, AZGP1, B2M, BCHE, BTD, C1QA, C1QB, C1QC, C1R, C1RL, C1S, C2, C3, C4A, C4B, C4BPA, C4BPB, C5, C6, C7, C8A, C8B, C8G, C9, CALR, CD14, CD163, CD40LG, CD44, CD5L, CDH5, CETP, CFB, CFD, CFH, CFHR1, CFHR5, CFI, CFP, CHL1, CLEC3B, CLU, COL18A1, CP, CPB2, CPN1, CPN2, CRP, CSF1R, CST3, CTSD, DBH, ECM1, F10, F11, F12, F13B, F2, F5, F7, F9, FBLN1, FCGBP, FCN3, FETUB, FGA, FGB, FGG, FN1, GC, GLIPR2, GNPTG, GP1BA, GP5, GPLD1, GPX3, GSN, GSTO1, HABP2, HBA1, HBB, HBD, HP, HPR, HPX, HRG, ICAM1, IGF2, IGFALS, IGFBP2, IGFBP3, IGFBP4, IGFBP6, IGK, ITIH1, ITIH2, ITIH3, ITIH4, JCHAIN, KLKB1, KNG1, LBP, LCAT, LCN2, LDHB, LGALS3BP, LPA, LRG1, LUM, LYVE1, MAN1A1, MASP1, MASP2, MBL2, MMP9, MMRN1, MPO, NID1, ORM1, ORM2, PCSK9, PFN1, PGLYRP2, PIGR, PLG, PLTP, PLXDC2, PON1, PPBP, PRG4, PROC, PROCR, PROS1, PROZ, PRSS3, PTGDS, QSOX1, RBP4, RNASE1, S100A8, S100A9, SAA1, SAA2, SAA4, SELENOP, SELL, SERPINA1, SERPINA10, SERPINA3, SERPINA4, SERPINA6, SERPINA7, SERPINC1, SERPIND1, SERPINF1, SERPINF2, SERPING1, SFTPB, SH3BGRL3, SHBG, SPARC, TF, TFRC, TGFBI, THBS1, TIMP1, TTR, VASN, VTN, VWF
Column: cvab338_supplementary_data.docx-8-Protein; cvab338_supplementary_data.docx-9-Protein
Caption: severe (n = 18) COVID-19 patients. miRNAs with a defined cell- and tissue origin (**Supplementary material online, Table S1**)  Click here for additional data file

Paper: PMC8689968
